Gene lists read by software from the paper's tables and supplementary files (Rummagene). Names were converted to human gene symbols, whatever the organism studied; row order is not kept.

Genes (359): AASS, ABCA9, ABHD2, ACOT1, ACOT2, ACP5, ADAMTS3, ADAMTS7, ADCYAP1R1, ADD3, ADGRB2, ADGRG1, ADGRG2, ADM2, AGAP1, AHSG, AK5, AKAP5, ALAD, ALDH1A2, ALDH3B1, ALDH6A1, ALDOC, ANGPT4, ANGPTL7, ANXA8, AOX1, AQP5, ARAP2, ARHGAP18, ARHGAP45, ARHGEF5, ARL4D, ASNS, ATP1B1, B4GALT4, BAIAP2L1, BCAM, BCAR3, BCHE, BDH1, BEX2, BEX4, BHLHE40, BICC1, BICD1, BMPER, BNC1, BSCL2, BTC, BTG2, C1S, C3, CAMKV, CCDC125, CCDC68, CD14, CD200, CD2AP, CD47, CD55, CD82, CDH10, CDH2, CDH3, CDON, CERK, CFH, CGN, CHAC1, CHAF1B, CHCHD10, CHEK2, CHN2, CLCN3, CLDN10, CLDN15, COL4A6, CP, CRB2, CRIP1, CRIP2, CSGALNACT1, CTH, CTSC, CXADR, CYP2S1, CYP39A1, CYSLTR1, DAAM2, DCN, DDC, DDIT4, DES, DHRS3, DPP4, DSC2, DSG2, DTX4, EGFR, ELMO1, ENO3, ENTPD5, EPHB6, EPS8, ERO1A, ESRP2, EXOC6, EZR, F11R, FADS6, FAM110C, FAM184A, FGF5, FLT4, FOLR1, FRMD4B, GABRA3, GABRA4, GATA4, GATA6, GATM, GBP1, GCNT1, GDF6, GDPD1, GGA2, GJA1, GLA, GLUL, GMPR, GNAI1, GNPTAB, GPC3, GPD1L, GPM6A, GPR39, GPT2, GSTA3, GSTK1, GUCY1A1, HACL2, HAND2, HEG1, HERC3, HK2, HMGN5, HOOK1, HOXD8, HP, ICAM1, IFNAR2, IGFBP4, IGSF9, IL10RB, IL18, IL22RA1, IL33, ILDR2, ISG20, ITGB8, ITPR1, IVL, KANK1, KCNAB1, KCNH2, KCNT2, KRT14, KRT15, KRT18, KRT19, KRT7, KRT8, LAMA5, LAMC2, LBP, LGALS2, LMLN, LPCAT2, LPCAT4, LRATD1, LRRC1, LRRN4, LSM8, LSR, MANBA, MAP3K5, MAPK12, MBNL3, MBOAT1, MEGF6, MEST, MET, MFSD2A, MGST1, MICAL2, MID1IP1, MLH3, MMP13, MMP2, MPP2, MPZL2, MSLN, MST1R, MTHFD2, MTMR7, MTSS1, MUC16, MYCN, MYLK, MYO1D, NAB1, NCOA4, NELL2, NETO2, NHERF1, NHSL1, NIBAN1, NIPSNAP1, NKAIN4, NNMT, NOD1, NUDT14, NXF3, OLR1, ORMDL2, OSBPL3, P2RX6, PABIR2, PACSIN2, PARD6B, PEG3, PFKFB3, PHF10, PKHD1L1, PLAC1, PLCE1, PLEKHA6, PLOD2, PLSCR1, PLXNA4, PODXL, PPFIBP1, PPFIBP2, PPL, PPP1R13B, PPP2R2B, PRG4, PRKCZ, PROCR, PRR15, PSTPIP1, PTGIS, PTGS1, PTPRJ, RAB27B, RAB3B, RALGPS2, RAPGEF5, RAPH1, RBP4, REEP1, RENBP, RETREG1, RGS10, RHOU, RHPN2, RNF128, RNF213, RPP25, RRAGB, RSPO1, S1PR5, SAP30, SARDH, SCARB2, SCEL, SDR39U1, SELENOP, SELP, SEMA3C, SEMA3D, SEMA6D, SERINC5, SERPINB9, SFT2D2, SFXN1, SGK3, SH2D4A, SH3BGRL2, SH3TC2, SHMT2, SHROOM2, SHROOM3, SKAP2, SLC12A8, SLC16A1, SLC25A13, SLC2A3, SLC35F2, SLC38A1, SLC39A10, SLC7A11, SLC7A3, SLC7A4, SMPD3, SMPDL3B, SMTNL2, SNX10, SORT1, SPATA13, SPINT1, SPINT2, SPOCK2, SPON2, SPRY3, ST3GAL1, ST8SIA1, STEAP4, STK39, STOX2, STRBP, STRIP2, STXBP2, STXBP6, SV2A, SYNE2, SYT14, TBC1D2B, TBX20, TEC, TENT5C, TFRC, TGM2, THSD4, TMC6, TMEM108, TMEM150A, TMEM176A, TMEM176B, TMEM88, TMEM98, TNFRSF1B, TNIP3, TPD52, TPK1, TRIB3, TSPAN8, TTC9, UCP2, UPK1B, UPK3B, USP53, VAMP5, VAMP8, WT1, XDH, YPEL2, ZBTB7C
Column: 13046_2024_3039_MOESM3_ESM.xlsx-Sheet1-The_list_of_differentially_upregulated_genes_in_the_following_datasets

Genes (283): AARS1, ABCB4, ABCC4, ABHD1, ADH7, AK4, AKNA, ALDH1L2, AMD1, AMMECR1, AMPD3, ANO3, AOX1, ARHGAP11A, ARHGAP19, ARL11, ASF1B, ASNS, AURKB, BCAT1, BCKDHB, BHLHE41, BORA, BUB1, BUB1B, CARS1, CASP4, CASQ2, CCL2, CCNA2, CCNB1, CD81, CDC25B, CDC6, CDC7, CDCA3, CDCA7, CDK1, CDKN1A, CDKN3, CEACAM1, CENPH, CENPI, CENPK, CENPN, CENPO, CENPT, CENPU, CEP55, CEP76, CHAC1, CHAC2, CHAF1B, CIART, CIP2A, CKMT2, CLCA2, CORO1A, COX6A2, CRABP2, CRYL1, CSDC2, CSF1R, CTSF, DAPP1, DDIAS, DDIT3, DDIT4, DEPDC7, DGAT2, DIRAS2, DLGAP5, DPEP2, DPH5, DPT, DSN1, DTL, E2F5, ECT2, EDA2R, EDNRB, EGLN3, EIF2B3, EMP2, ENO3, ENTPD2, ENTPD5, ERO1A, ESCO2, EXO1, FABP5, FANCD2, FANCI, FARSB, FDXR, FKBP4, FOSL1, FXYD2, GAR1, GBP6, GCAT, GCSH, GDF15, GEMIN6, GIGYF1, GINS1, GLI1, GMNN, GPD2, GPT2, GSTM1, GYS1, H2AC21, HIGD1A, HIRIP3, HK2, HK3, HMMR, HMOX1, HSPA9, HSPD1, IARS1, IFRD1, IL33, IL6, INHBE, ISLR, ITGAX, ITPK1, KCNK1, KIF18A, KIF21B, KIF2C, KIF4A, KNTC1, LHFPL2, LONP1, LRP8, LZTFL1, MANBA, MAOA, MAOB, MARS1, MATN3, MCM6, MCOLN3, MELK, MIF, MIS18A, MMP8, MMS22L, MPZL3, MRPL38, MTBP, MTHFD1L, MTHFD2, MYBL2, NARS1, NCAPG, NCAPH, NDC1, NEIL3, NEK2, NINJ1, NOLC1, NOP56, NQO1, NUDCD1, NUP205, NUP43, OASL, OLFML2A, OSGIN1, OSR1, PAK1IP1, PBK, PC, PCLAF, PDK1, PFKL, PGF, PGK1, PHF10, PHGDH, PI15, PKM, PLK1, PLK4, PLS1, POLD2, POLE, POLE2, POSTN, PPA1, PPAT, PPEF1, PRC1, PRDX3, PRIM1, PRMT3, PRPS2, PRR11, PSAT1, PSPH, PTGR1, PUS3, PUS7, PYCR1, RAB3IL1, RAB9B, RAD18, RAD51AP1, RANGAP1, RFC4, RIPK3, RNASEH2B, RSAD2, RTP3, RXFP2, S1PR3, SAPCD2, SC5D, SCARB1, SCD, SEC61A2, SERPINA12, SESN2, SGO1, SHMT2, SIRT3, SKA1, SKA3, SLC16A1, SLC16A3, SLC1A5, SLC25A33, SLC25A37, SLC2A1, SLC37A2, SLC4A4, SLC7A11, SLC7A5, SNRPA, SNRPA1, SNTB1, SPC24, SPTA1, SREBF1, SRXN1, STAR, STBD1, TACC3, TAGAP, TCF7L2, TCHHL1, TFRC, TIMP3, TIMP4, TK1, TLCD4, TMA16, TMEM204, TMEM64, TMEM97, TNR, TOP2A, TPX2, TRIB3, TSKU, TTK, TTYH2, TUBA4A, TYRP1, UBASH3B, UBE2C, VARS1, VEGFA, WARS1, XPOT, XRCC6, YAE1, YARS1, ZWILCH
Column: 13046_2024_3039_MOESM3_ESM.xlsx-Sheet1-Unnamed_4

Genes (2208): A2ML1, A4GALT, ABAT, ABCA10, ABCA12, ABCA3, ABCA5, ABCA6, ABCA8, ABCA9, ABCB11, ABCG1, ABHD6, ABI3BP, ABLIM2, ABLIM3, ABTB3, ACADL, ACBD7, ACER2, ACKR1, ACOT7, ACP5, ACSBG1, ACSL6, ACSM1, ACSM2A, ACSM2B, ACSM4, ACSM5, ACTA1, ACTC1, ACTL10, ACTL6B, ACTN2, ACTN3, ACTR3C, ACVR2B, ADAM11, ADAM12, ADAM18, ADAM21, ADAM32, ADAMTS16, ADAMTS18, ADAMTS5, ADARB2, ADCY2, ADCY8, ADCYAP1, ADCYAP1R1, ADD2, ADGB, ADGRA1, ADGRB1, ADGRF1, ADGRG1, ADGRG2, ADGRG4, ADGRV1, ADORA1, ADPRHL1, ADRA1A, ADRA1B, ADRA2C, AFF2, AFF3, AGAP2, AGBL1, AGBL4, AGTPBP1, AGTR2, AHNAK2, AJAP1, AK5, AK7, AKAP3, AKAP4, AKAP6, AKNAD1, AKR1C1, AKR1C2, AKR1C3, AKT3, ALDH1A2, ALDH3B2, ALDH4A1, ALDOB, ALOX15, ALPL, AMBN, AMER2, AMER3, AMN1, ANGPTL7, ANK1, ANK2, ANK3, ANKFN1, ANKRD1, ANKRD18A, ANKRD18B, ANKRD45, ANKRD53, ANKRD6, ANKRD63, ANKRD65, ANKUB1, ANO3, ANO5, AP3B2, APBA1, APC, APC2, APCDD1, APLP1, APOBEC2, APOBEC3G, APOD, AQP2, AQP6, ARC, ARFGEF3, ARG2, ARHGAP20, ARHGAP36, ARHGDIG, ARHGEF28, ARHGEF37, ARID5A, ARK2C, ARL4A, ARL4C, ARL6IP5, ARMC3, ARMH4, ARPP21, ARSF, ART3, ARVCF, ARX, ASAH1, ASB11, ASB15, ASB4, ASB5, ASCL1, ASIC4, ASNS, ASPA, ASPHD2, ASPNAT, ASRGL1, ASTN1, ASXL3, ATAT1, ATCAY, ATF3, ATL1, ATOH1, ATOSA, ATP13A5, ATP1A3, ATP1B2, ATP1B4, ATP2A1, ATP2B2, ATP2B3, ATP6AP2, ATP6V0A1, ATP6V0A4, ATP6V0E2, ATP6V1C1, ATP6V1G2, ATP8A1, ATP8A2, ATRNL1, AVPR1A, AZGP1, B3GALT1, B3GAT1, B3GAT2, B3GLCT, B4GALNT1, BAALC, BAAT, BACH2, BAIAP3, BARHL2, BARX1, BARX2, BASP1, BBC3, BBOX1, BCAN, BCAT1, BCL7A, BEST3, BHLHE22, BHLHE40, BHLHE41, BHMT, BICD1, BIRC7, BMP7, BRINP1, BRINP2, BRSK1, BRSK2, BSN, BTBD17, BTG2, BTG3, C10orf71, C10orf90, C11orf87, C11orf96, C12orf42, C12orf56, C14orf132, C16orf86, C1GALT1C1L, C1QL4, C1QTNF4, C1orf105, C22orf23, C22orf31, C22orf42, C2CD4A, C2orf80, C5orf58, C5orf63, C6orf118, C7orf57, C8orf34, CA14, CA3, CA8, CA9, CAB39L, CABLES1, CABP2, CABP7, CABS1, CABYR, CACNA1A, CACNA1B, CACNA1E, CACNA1S, CACNA2D2, CACNB1, CACNG1, CACNG2, CACNG4, CACNG5, CACNG6, CACNG7, CACNG8, CADM1, CADM2, CADM3, CADM4, CADPS, CALCB, CALY, CAMK2A, CAMK2B, CAMK2N2, CAMKK1, CAMKV, CAP2, CAPN3, CAPS2, CARMIL3, CASKIN1, CASP12, CASQ2, CASS4, CASTOR2, CASZ1, CAVIN4, CBARP, CBLN1, CBR1, CBS, CCDC112, CCDC125, CCDC136, CCDC148, CCDC152, CCDC158, CCDC160, CCDC169, CCDC177, CCDC181, CCDC184, CCDC30, CCDC50, CCDC60, CCDC81, CCDC87, CCER2, CCN2, CCN5, CCNA1, CCNB3, CCNP, CCPG1, CCR7, CCSER2, CCZ1, CD19, CD24, CD274, CD69, CD99L2, CDH10, CDH15, CDH16, CDH19, CDH20, CDH22, CDH4, CDH6, CDH8, CDHR1, CDK15, CDK5R1, CDK5R2, CDKL2, CDKN1A, CDKN2D, CDO1, CDS2, CEACAM21, CEBPZOS, CECR2, CELF3, CELF4, CELF5, CELSR1, CELSR2, CELSR3, CEMIP2, CEND1, CEP15, CEP170, CEP19, CERS1, CERS3, CFAP107, CFAP184, CFAP251, CFAP263, CFAP300, CFAP45, CFAP47, CFAP53, CFAP54, CFAP57, CFAP61, CFAP77, CFAP90, CFAP92, CFAP95, CFAP96, CFC1, CFC1B, CFL2, CGAS, CHAC1, CHAT, CHL1, CHN1, CHN2, CHRNA1, CHRNA4, CHRNA6, CHRNA9, CHRNB2, CHRNB3, CHRNB4, CHRND, CHRNE, CHRNG, CHST3, CHST6, CHST8, CIBAR2, CIMAP3, CKM, CKMT1B, CKMT2, CLASP2, CLCA2, CLCN1, CLCN4, CLCN5, CLCN6, CLDN11, CLDN9, CLEC18B, CLEC18C, CLEC2L, CLEC3A, CLGN, CLIC2, CLIP4, CLSTN2, CLTCL1, CLVS1, CLVS2, CLXN, CMKLR2, CMYA5, CNBD2, CNDP1, CNGA3, CNGB3, CNIH2, CNKSR2, CNR1, CNST, CNTN1, CNTN2, CNTNAP2, CNTNAP3, CNTNAP3B, CNTNAP5, COL17A1, COL19A1, COL22A1, COL4A3, COL4A4, COL6A6, COLGALT2, COQ10B, CORIN, CORO2B, COX4I2, COX7A1, COXFA4L2, CPEB1, CPEB2, CPEB4, CPLX1, CPLX2, CPNE4, CPNE6, CPNE9, CPXM2, CRABP1, CRACD, CRB1, CREB5, CREG2, CRH, CRHR1, CRMP1, CRYAB, CRYGD, CRYGN, CSMD1, CSPG5, CSRNP3, CSRP1, CTNNA2, CTSF, CTSK, CTXN3, CUBN, CUX2, CUZD1, CX3CL1, CXCR4, CXXC5, CXorf38, CYB5R1, CYFIP2, CYP17A1, CYP1B1, CYP26A1, CYP2E1, CYP2J2, CYP2R1, CYP3A4, CYP3A7, CYRIA, DAAM1, DACH1, DACH2, DBNDD1, DBNDD2, DBX1, DCAF12L1, DCAF12L2, DCC, DCHS2, DCLK1, DCLK2, DCT, DCX, DDIT3, DDIT4L, DDN, DDO, DDX25, DENND5B, DES, DGKB, DGKI, DIO2, DIPK1C, DIRAS1, DIRAS2, DISP2, DISP3, DIXDC1, DKK1, DKK3, DLG2, DLGAP1, DLGAP3, DLL3, DLX2, DLX5, DLX6, DMD, DMGDH, DMRT2, DMTN, DNAH10, DNAH11, DNAH2, DNAH7, DNAI1, DNAI3, DNAI7, DNAJA4, DNAJB5, DNAJC12, DNAJC6, DNASE2, DNER, DNM3, DOCK3, DOK5, DOK6, DPEP3, DPF1, DPP6, DPYS, DPYSL2, DPYSL3, DPYSL4, DPYSL5, DRAXIN, DRC1, DRC4, DRD1, DRGX, DSC1, DSCAM, DSCAML1, DSG3, DST, DTNA, DTX1, DUSP18, DUSP2, DUSP26, DUSP3, DUSP4, DUSP8, DYNC1H1, DYNC1I1, DYRK3, EAF2, EBF1, EBF2, EBF3, ECEL1, ECM1, EDA2R, EDAR, EDNRB, EEF1A2, EFCAB5, EFCC1, EFHB, EFNA3, EFNB3, EFR3B, EGF, EGLN3, EGR1, EGR2, EGR3, EID3, EIF5A2, ELAVL2, ELAVL3, ELAVL4, ELF5, ELMOD1, ELOVL4, EML6, EMX2, EN2, ENHO, ENKUR, ENO2, ENO3, ENPEP, ENPP3, EPB41L3, EPB41L4A, EPB42, EPCIP, EPDR1, EPHA10, EPHA3, EPHA5, EPHB1, EPHX3, ERBB4, ERC2, ERMN, ERO1A, ERVFRD-1, ERVW-1, ESRRB, ESRRG, ETV5, EVX2, EYA1, EYA2, EYA4, F12, F8A3, FABP3, FABP7, FAIM2, FAM107A, FAM131B, FAM131C, FAM135B, FAM153A, FAM167A, FAM171B, FAM180A, FAM181A, FAM181B, FAM194C, FAM216B, FAM219A, FAM228A, FAM234B, FAM241B, FAM43B, FAM78B, FAM81A, FAM81B, FAM9B, FAT2, FAT3, FATE1, FAXC, FBLL1, FBP2, FBXL16, FBXO10, FBXO15, FCHO1, FCRLB, FEZ1, FGF1, FGF11, FGF12, FGF13, FGF14, FGF19, FGF2, FGF20, FGFBP3, FHDC1, FHOD3, FIBCD1, FICD, FIG4, FIGN, FITM1, FJX1, FKBP1B, FLCN, FMN1, FMN2, FNDC10, FNDC11, FNDC4, FNDC5, FNDC9, FOLH1, FOS, FOSB, FOSL1, FOXB1, FOXD1, FOXD3, FOXD4L1, FOXE1, FOXI3, FOXJ1, FOXN4, FOXO1, FPGT-TNNI3K, FRMD1, FRMD3, FRMD5, FRMD7, FRMPD1, FRRS1L, FRY, FSD1, FSD1L, FSD2, FSIP1, FSTL4, FUT1, FUT3, FUT9, FXYD2, FXYD7, FZD10, FZD3, FZD9, G6PC1, GABBR2, GABRA3, GABRA5, GABRB3, GABRG1, GABRG2, GABRP, GABRQ, GABRR1, GAD1, GAD2, GADD45A, GADD45G, GADL1, GALNT17, GAP43, GBP5, GBX2, GCK, GDA, GDAP1, GDAP1L1, GDF10, GDF11, GDF15, GDF3, GDF7, GDI1, GDPD1, GDPD2, GEM, GET1, GFRA3, GIPR, GJB3, GJB5, GJC3, GJD2, GJD4, GKAP1, GLIPR1L1, GLIS1, GLIS3, GLRA2, GLRA3, GLRB, GLYAT, GMPR, GNA14, GNAO1, GNAZ, GNB5, GNG2, GNG3, GNG4, GNGT1, GNPDA1, GOLGA6A, GOLGA7B, GPATCH11, GPC2, GPD1L, GPM6A, GPM6B, GPNMB, GPR12, GPR137B, GPR137C, GPR139, GPR142, GPR143, GPR146, GPR149, GPR155, GPR158, GPR17, GPR173, GPR176, GPR19, GPR27, GPR3, GPR45, GPR61, GPR62, GPR83, GPR88, GPRASP3, GPRC5A, GPRIN1, GPRIN3, GPX3, GPX5, GRAMD2B, GREP1, GRHL3, GRIA1, GRIA2, GRIK1, GRIK3, GRIK5, GRIN1, GRIN2A, GRIN2B, GRIN2C, GRIPAP1, GRM1, GRM2, GRM3, GRM4, GRM5, GRM6, GSG1, GSG1L, GSTM5, GSTT2B, GSX2, GUCA1A, GYPE, H2BC26, H3C6, HABP4, HAO2, HAP1, HBD, HBE1, HCN1, HCN2, HCN4, HCRTR2, HDAC9, HECW1, HECW2, HERC1, HERC5, HES2, HES5, HES6, HES7, HEY1, HEY2, HID1, HIPK4, HIVEP2, HJV, HK1, HK2, HLA-DMA, HLA-DMB, HLA-DOA, HLA-DOB, HLA-G, HMGB3, HMGCLL1, HMSD, HMX1, HMX2, HMX3, HOXA10, HOXA5, HOXA7, HOXA9, HOXB1, HOXB5, HOXB6, HOXB7, HOXB8, HOXB9, HOXC10, HOXC4, HOXC6, HOXC9, HOXD3, HOXD4, HOXD9, HPCA, HRC, HRH3, HRK, HS3ST3A1, HS6ST1, HSD11B2, HSDL1, HSF4, HSPA12A, HSPA2, HSPA4L, HSPB8, HSPE1-MOB4, HTR1D, HTR2C, HTRA1, HYDIN, IAPP, ICAM5, ID1, ID3, ID4, IER5, IFITM1, IFITM10, IGFBP2, IGFBPL1, IGFN1, IGSF11, IGSF21, IGSF9B, IKZF2, IL13RA2, IL17B, IL20RA, IL31RA, IL5RA, ILDR2, INA, INHBB, INHBE, INKA2, INPP4B, INPP5F, INSC, INSM1, INSYN1, IP6K3, IQCH, IQSEC2, IQUB, IRAK4, IRF4, IRS2, IRX1, IRX2, IRX4, IRX5, IRX6, ISL1, ISLR2, ISM1, ITGA6, ITGA7, ITGB1BP2, ITGB6, ITGB8, ITLN1, JAKMIP1, JAKMIP2, JAKMIP3, JAM2, JHY, JPH3, JPT1, JSRP1, JUN, KATNAL1, KCNA1, KCNA2, KCNA3, KCNA7, KCNAB1, KCNB1, KCNB2, KCNC1, KCNC2, KCNC4, KCNE1, KCNF1, KCNH1, KCNH4, KCNH6, KCNH8, KCNJ10, KCNJ11, KCNJ12, KCNJ15, KCNJ16, KCNJ4, KCNJ9, KCNK10, KCNK15, KCNK3, KCNK9, KCNQ2, KCNQ3, KCNQ4, KCNS2, KCNT2, KCNV1, KCTD4, KERA, KIAA0408, KIAA0513, KIAA1210, KIAA1755, KIAA1958, KIAA2012, KIDINS220, KIF17, KIF19, KIF1A, KIF1B, KIF21A, KIF21B, KIF3A, KIF3C, KIF5A, KIF5C, KIRREL3, KLC3, KLF10, KLF15, KLF7, KLF8, KLF9, KLHDC7A, KLHDC7B, KLHDC8A, KLHL1, KLHL24, KLHL30, KLHL31, KLHL32, KLHL34, KLHL35, KLHL4, KLHL41, KLK4, KLRG1, KREMEN1, KREMEN2, KRT15, KRT17, KRT5, KRT86, KSR2, L1CAM, LAMP2, LAMP3, LAMP5, LANCL3, LAYN, LBX1, LCNL1, LDB3, LEMD1, LFNG, LGALS8, LGI2, LGI3, LHFPL1, LHFPL4, LHFPL6, LHX1, LHX2, LHX5, LHX9, LIAT1, LIG4, LIN7A, LINGO1, LINGO2, LIPI, LIPM, LMO1, LMOD3, LMTK3, LMX1A, LMX1B, LONRF1, LONRF2, LOXL3, LPAR3, LPAR5, LPL, LRCH2, LRGUK, LRP1B, LRP8, LRRC10B, LRRC2, LRRC36, LRRC39, LRRC3C, LRRC4, LRRC61, LRRC73, LRRIQ3, LRRN1, LRRN4CL, LRRTM2, LRRTM3, LRTM1, LRTM2, LRTM3, LURAP1, LY6H, LYNX1, LYPD1, LYPD3, LYPD5, LYST, MAEL, MAFA, MAFB, MAGEE1, MAGEH1, MAGI2, MAL, MAMDC2, MANEAL, MAP10, MAP1A, MAP1B, MAP1LC3B, MAP1LC3B2, MAP1LC3C, MAP2, MAP3K7CL, MAP3K9, MAP6, MAP6D1, MAPK10, MAPK4, MAPK8, MAPK8IP1, MAPK8IP2, MAPRE2, MAPRE3, MAPT, MARK1, MAST1, MATCAP2, MB, MC4R, MCF2L, MCF2L2, MCHR1, MCTS2, MCUB, MDGA1, MDGA2, MED12L, MEF2C, MEGF10, MEGF11, MEI4, MEIOB, MEIOC, METRN, MFAP3L, MFSD2A, MGARP, MGAT4C, MGAT5B, MICB, MIF4GD, MINAR1, MIXL1, MKRN3, MLANA, MLF1, MLIP, MLLT11, MLPH, MMP17, MMP24, MMRN1, MOAP1, MORN5, MOSPD1, MOXD1, MPP2, MPZ, MRAP2, MRAS, MRTFB, MSANTD3-TMEFF1, MSC, MSI1, MSTN, MSX1, MSX2, MTCL3, MTMR7, MTMR9, MTSS2, MTUS2, MUC16, MX2, MXD1, MXI1, MYBPC1, MYBPC2, MYBPH, MYCL, MYEF2, MYF6, MYH13, MYH15, MYH3, MYH6, MYH7, MYH7B, MYH8, MYL1, MYL10, MYL11, MYL4, MYL7, MYLK3, MYLK4, MYO16, MYO18B, MYO5A, MYOD1, MYOG, MYOM1, MYOM2, MYOT, MYOZ1, MYOZ2, MYPN, MYT1, MYT1L, N4BP2L1, NAALADL1, NACAD, NALCN, NALF1, NALF2, NANOS1, NAPB, NAT16, NAV3, NBEA, NCALD, NCAM1, NCAN, NCKAP5, NCR3LG1, NDP, NDRG4, NDST4, NEB, NEBL, NECAB1, NECAB2, NECTIN1, NECTIN4, NEFL, NEFM, NELL1, NELL2, NES, NETO1, NEUROD1, NEUROD2, NEUROD4, NEUROG1, NEUROG2, NEUROG3, NEXMIF, NFASC, NGEF, NGFR, NHLH1, NHLH2, NHLRC1, NIBAN1, NICOL1, NIM1K, NIN, NIPA1, NKAIN1, NKAIN3, NKD1, NKX2-2, NKX6-1, NKX6-2, NLRP1, NMB, NME5, NME8, NMNAT2, NMRK2, NNAT, NOL3, NOS1AP, NOTUM, NOVA1, NOVA2, NPAS1, NPAS3, NPIPA5, NPPC, NPTX1, NPTX2, NPY2R, NPY5R, NR0B1, NR2F1, NR4A1, NR4A3, NR5A1, NRCAM, NRG1, NRN1, NRSN1, NRXN1, NRXN2, NRXN3, NSG1, NSG2, NTN5, NTNG1, NTRK1, NTRK2, NTRK3, NUAK1, NUAK2, NUPR1, NWD2, NXPE3, NXPH4, NYAP1, NYAP2, OCA2, ODAD1, ODAD3, OLFM1, OLFM3, OLFML2A, OLFML2B, OLIG2, OLIG3, ONECUT1, ONECUT3, OPCML, OPN1SW, OPRD1, OPRK1, OPRM1, OSBPL6, OSGIN1, OSGIN2, OSTM1, OTP, OTUD7A, P2RX2, P2RX3, P2RX6, P2RX7, P4HA2, PACSIN1, PAK3, PAK5, PALM2AKAP2, PALMD, PAMR1, PAPPA2, PARD6A, PARP15, PAX2, PAX3, PAX5, PAX6, PAX7, PAX8, PAX9, PCARE, PCBP4, PCDH11X, PCDH11Y, PCDH15, PCDH8, PCDH9, PCDHA10, PCDHA2, PCDHA3, PCDHA4, PCDHA5, PCDHA9, PCDHB1, PCDHB5, PCDHGA1, PCDHGA10, PCDHGA11, PCDHGA2, PCDHGA3, PCDHGA4, PCDHGA5, PCDHGA6, PCDHGA7, PCDHGA8, PCDHGB1, PCDHGB2, PCDHGB3, PCDHGB4, PCDHGB7, PCDHGC4, PCDHGC5, PCLO, PCP4, PCSK1, PCSK1N, PCSK2, PDE1C, PDE4C, PDE4DIP, PDK3, PDLIM3, PDZD7, PEX5L, PFKP, PGA5, PGBD5, PGM2L1, PHACTR3, PHETA2, PHEX, PHF21B, PHF24, PHF7, PHYHIP, PHYHIPL, PIERCE2, PIK3IP1, PIK3R3, PIM2, PIP4P2, PIP5KL1, PITPNC1, PITPNM3, PITX3, PKD1L2, PKD2L1, PKIA, PKIB, PKLR, PKP1, PLA1A, PLA2G3, PLA2G4C, PLAAT1, PLAAT3, PLCB1, PLCXD2, PLD5, PLD6, PLEKHB1, PLEKHD1, PLIN1, PLK3, PLP1, PLPP7, PLPPR1, PLPPR5, PLXNC1, PM20D1, PMAIP1, PMEL, PMP2, PNLIPRP3, PNMA2, PNMA8A, PNOC, POLR2F, POLR2J2, POPDC1, POPDC3, POU1F1, POU2F2, POU2F3, POU3F1, POU3F2, POU3F3, POU3F4, POU4F1, POU4F2, POU4F3, POU6F2, PPARGC1A, PPEF1, PPFIA2, PPFIA3, PPFIA4, PPM1E, PPM1N, PPP1R14C, PPP1R17, PPP1R1A, PPP1R1C, PPP1R3C, PPP1R42, PPP2R2B, PPP2R5B, PPP4R4, PRDM12, PRDM13, PRDM8, PRELP, PREX1, PREX2, PRKAG3, PRKCB, PRKN, PRMT8, PROB1, PROKR1, PRPH, PRPH2, PRR18, PRR32, PRR36, PRR5L, PRRG3, PRSS12, PRSS56, PRUNE2, PRXL2A, PRXL2C, PSAP, PSD2, PSEN2, PTCHD4, PTGDS, PTGES, PTH2R, PTPN5, PTPRD, PTPRN, PTPRN2, PTPRO, PTPRQ, PTPRR, PTPRZ1, PTRH1, PURG, PUS7L, PVALB, PVRIG, PWP2, PYGM, QPCT, RAB26, RAB29, RAB30, RAB31, RAB33A, RAB39A, RAB39B, RAB3A, RAB3C, RAB3IL1, RAB6B, RAB9B, RANBP3L, RAPGEF4, RAPSN, RASD1, RASGEF1B, RASGRF1, RASGRP1, RASSF2, RASSF8, RBAK-RBAKDN, RBFOX1, RBFOX3, RBM11, RBM20, RBM24, RBM44, RBP1, RCAN2, RD3, REEP1, REEP2, RELL2, REM2, RENBP, RERGL, RFX4, RGMB, RGPD3, RGPD4, RGPD8, RGS16, RGS20, RGS4, RGS7, RGS8, RGS9, RGS9BP, RHBDL3, RHEBL1, RHOB, RHOQ, RHOU, RHOV, RIBC1, RIC3, RIIAD1, RIMBP2, RIMKLA, RIMS2, RIMS3, RIMS4, RIPOR2, RIPPLY3, RIT2, RLN2, RMC1, RND2, RNF125, RNF130, RNF152, RNF157, RNF182, RNFT2, ROBO3, ROPN1, ROPN1B, RORB, RPL3L, RPRM, RPS6KL1, RRAD, RRAGC, RRAGD, RRM2B, RSPH4A, RSPO1, RTN1, RTN2, RTN3, RTN4, RTN4R, RTN4RL1, RTN4RL2, RTP5, RUBCN, RUFY3, RUNDC3A, RUNDC3B, RXRG, RYR1, S100A5, S100A6, S100B, S1PR1, SACS, SALL1, SALL3, SAMD10, SASH1, SAXO5, SBK1, SBSN, SCEL, SCG2, SCG3, SCG5, SCN1A, SCN1B, SCN2A, SCN3A, SCN3B, SCN4A, SCN4B, SCN8A, SCRN1, SCRT1, SCRT2, SCUBE1, SCUBE2, SDK2, SDR42E1, SEC14L5, SEC14L6, SEC61A2, SEMA3E, SEMA4F, SEMA5B, SEMA6B, SERAC1, SERF1A, SERPINB5, SERPINI1, SERTM1, SESN3, SEZ6, SFN, SFRP4, SGCA, SGCB, SGCG, SGIP1, SH2D5, SH3BGR, SHC3, SHC4, SHD, SHH, SHISA7, SHISA9, SHOX2, SIAH3, SIDT1, SIM1, SIM2, SIX1, SIX2, SIX4, SKAP1, SKAP2, SKOR1, SLAIN1, SLC10A2, SLC12A1, SLC12A5, SLC12A6, SLC15A2, SLC16A12, SLC17A5, SLC17A6, SLC17A7, SLC17A8, SLC18A3, SLC1A2, SLC1A3, SLC1A4, SLC1A6, SLC22A11, SLC22A16, SLC22A8, SLC24A2, SLC24A4, SLC25A18, SLC25A4, SLC25A48, SLC26A4, SLC2A1, SLC2A12, SLC2A3, SLC2A6, SLC30A4, SLC30A8, SLC32A1, SLC35F1, SLC35F4, SLC35G2, SLC36A2, SLC38A1, SLC38A4, SLC44A5, SLC45A1, SLC45A2, SLC47A1, SLC4A10, SLC4A4, SLC4A8, SLC5A3, SLC5A5, SLC5A7, SLC5A8, SLC6A1, SLC6A12, SLC6A15, SLC6A17, SLC6A3, SLC6A5, SLC7A11, SLC7A14, SLC8A2, SLC8A3, SLC9C2, SLCO1A2, SLCO1B1, SLCO3A1, SLCO5A1, SLFN12, SLFN5, SLIT1, SLITRK1, SLITRK2, SLN, SMC1A, SMIM18, SMIM29, SMOC1, SMPX, SMTNL1, SNAP25, SNAP91, SNCA, SNCB, SNCG, SNED1, SNN, SNPH, SNTG1, SNTG2, SNX31, SOHLH2, SORCS3, SORT1, SOST, SOX11, SOX2, SOX21, SOX3, SPA17, SPAG6, SPATA13, SPATA18, SPATA31C1, SPATA31C2, SPATA31E1, SPATA4, SPATA6L, SPDYE2, SPEF1, SPHK1, SPHKAP, SPIRE1, SPOCK2, SPRED3, SPRR2F, SPSB4, SPTB, SPTBN4, SQSTM1, SRCIN1, SRGAP1, SRGAP3, SRL, SRPK3, SRRM3, SRRM4, SS18L1, SSH2, SST, SSTR2, ST18, ST3GAL5, ST6GALNAC2, ST6GALNAC5, ST8SIA1, ST8SIA3, ST8SIA4, ST8SIA6, STAC, STAC2, STAC3, STAG3, STAR, STC2, STEAP2, STK32C, STMN2, STMN4, STOML3, STOX2, STPG2, STUM, STX1B, STX7, STXBP1, STXBP5L, SUSD2, SUSD4, SV2A, SV2C, SVOP, SYBU, SYN1, SYN2, SYN3, SYNC, SYNDIG1, SYNDIG1L, SYNE2, SYNGR3, SYNJ1, SYNPO2L, SYP, SYPL2, SYT1, SYT11, SYT12, SYT13, SYT14, SYT16, SYT3, SYT4, SYT5, SYT7, SYTL3, TAC1, TACR1, TACSTD2, TAFA1, TAFA4, TAGLN3, TANC2, TBC1D30, TBC1D8, TBX1, TBX15, TCEAL5, TCEAL6, TCEAL7, TCERG1L, TCF23, TCN1, TCP10L, TCP11, TDRD5, TDRKH, TECRL, TEKT2, TENT5B, TERF2IP, TEX14, TEX26, TFAP2A, TFAP2B, THEMIS, THSD7A, THSD7B, TIGAR, TIGD3, TIMP4, TINCR, TIPARP, TIPE3, TKTL1, TLCD3B, TLL2, TLX3, TMC2, TMCC2, TMCC3, TMEFF1, TMEFF2, TMEM108, TMEM121B, TMEM132B, TMEM132C, TMEM132D, TMEM132E, TMEM145, TMEM163, TMEM169, TMEM170B, TMEM178B, TMEM196, TMEM225B, TMEM231, TMEM232, TMEM255A, TMEM273, TMEM35A, TMEM38A, TMEM40, TMEM47, TMEM59L, TMEM72, TMEM74, TMEM86A, TMEM8B, TMOD1, TMOD2, TMPRSS15, TMTC1, TNFRSF9, TNFSF9, TNIK, TNNC1, TNNC2, TNNI1, TNNI2, TNNT1, TNNT2, TNNT3, TNR, TOB1, TOX2, TP53INP1, TP53INP2, TP63, TPBG, TPBGL, TPP1, TPPP, TPPP3, TRAK1, TRARG1, TRDN, TRHR, TRIB3, TRIM29, TRIM36, TRIM37, TRIM4, TRIM55, TRIM63, TRIM67, TRIM72, TRIM9, TRMT9B, TRPA1, TRPC5, TRPC5OS, TRPM3, TSGA13, TSHB, TSHZ1, TSPAN11, TSPAN33, TSPAN7, TSPYL5, TTBK1, TTBK2, TTC9, TTC9B, TTLL7, TTLL9, TTN, TTYH1, TUBA1A, TUBA4A, TUBB2A, TUBB2B, TUBB3, TUBB4A, TUNAR, TUSC1, TVP23A, TXLNB, TXNDC16, TXNDC2, TYR, TYW1B, UAP1L1, UBE2QL1, UBXN2B, UCHL1, UGT3A1, UGT3A2, ULBP1, ULBP2, UNC13A, UNC13B, UNC45B, UNC5A, UNC5D, UNC79, UNC80, UNCX, UPP1, UPP2, USH1G, USP2, USP31, USP32, USP6, USP9X, UTS2, UTS2B, UTS2R, VAMP5, VANGL2, VASH2, VAT1, VAT1L, VAV3, VAX2, VEGFD, VEPH1, VGF, VGLL1, VGLL2, VIP, VLDLR, VPS13C, VSNL1, VSTM2A, VSTM2L, VSTM5, VTCN1, VWA5A, VWC2, VXN, WBP4, WDR17, WDR47, WDR49, WDR7, WDR72, WDR86, WDR87, WFIKKN2, WNT1, WNT10B, WNT3A, WNT4, WNT6, WNT7A, WNT7B, WSB2, WSCD1, WSCD2, WT1, XIRP1, XIRP2, XKR4, XKR7, XKR9, XPR1, XRRA1, ZBTB18, ZBTB20, ZBTB7C, ZC3HAV1L, ZCCHC12, ZDHHC11B, ZDHHC2, ZDHHC22, ZFHX2, ZFHX3, ZFP28, ZFP3, ZFYVE28, ZHX3, ZIC1, ZIC2, ZIC3, ZIC4, ZIC5, ZMAT3, ZMAT4, ZNF106, ZNF157, ZNF229, ZNF311, ZNF365, ZNF382, ZNF385A, ZNF385B, ZNF385C, ZNF396, ZNF454, ZNF474, ZNF483, ZNF502, ZNF506, ZNF528, ZNF534, ZNF536, ZNF540, ZNF541, ZNF556, ZNF560, ZNF595, ZNF596, ZNF750, ZNF772, ZNF778, ZNF844, ZNF880, ZNF883, ZXDA
Column: 13046_2024_3039_MOESM3_ESM.xlsx-Sheet1-Unnamed_6

Paper: PMC11015652
